Source: Rummagene, which extracts columns of genes from supplementary tables. Genes are given as human symbols even where the study used another organism, and not in the table's order.

Genes (46): FBN2, H2AZ2, SERPINA3, GNAI2, ITIH4, C9, GNB2, FGA, NID1, PGM5, HSPG2, BST2, KTN1, DES, FGG, SERPINF2, HNRNPH1, FGB, CALU, ALB, RIGI, IFIT1, FKBP10, HP, SERPINA1, APOA2, CFB, DIABLO, FHL1, FLOT1, GC, ITIH2, LRRC17, AHSG, MX1, MYADM, EMILIN2, CD9, MYLK, MFGE8, APOA1, COL12A1, FGL2, PLG, MYO1C, PRKAR1A
Column: v1.xml-Table_1-Gene_symbol

Genes (93): PURA, BHMT2, ALDH1A1, ACAA2, PEBP1, AKR1B10, GSTA1, ACO1, MAT1A, CYP3A4, PCK2, UGT1A1, TYMP, PTGR1, DBI, TPI1, CCT7, SCP2, DECR1, ATOX1, ACSL1, CPT2, GPI, CYP2E1, NQO2, CTH, CPS1, NAPRT, ACAA1, PARK7, GNMT, DMGDH, FABP1, REEP6, CAT, FMO3, CCT6A, DCXR, LRPAP1, MTHFD1, GATM, S100A10, HMGCS2, ADH4, TPM4, CES1, GSTM1, AKR1C4, TST, ACY1, LDHA, TKFC, RBP1, ABHD14B, ASS1, HPD, TNXB, CBR1, FBP1, CRYL1, GSTM2, ESD, BDH1, HAO1, GLUD1, SLC25A13, GGT5, AKR1C2, EPHX1, COX6C, CYB5A, GSTO1, TAGLN2, AOC3, ECHS1, CTSD, ADH1C, HMGCL, POR, PLS3, KRT8, ALDH3A2, ALDOB, AGXT, OTC, UGT2B7, GOT1, ADH1B, ALDH2, IDH1, ARG1, KRT18, RGN
Column: v1.xml-Table_2-Gene_symbol

Genes (11): TNC, HPX, CAV1, LAMC1, COL6A1, SPARCL1, FN1, TF, C3, SOD3, VTN
Column: v1.xml-Table_3-Gene_symbol

Paper: PMC3769105
